Paper: PMC9304882
Gene lists read by software from the paper's tables and supplementary files (Rummagene). Names were converted to human gene symbols, whatever the organism studied; row order is not kept.

Column: DataSheet_1.docx-1-Name
Caption: (Fudan University, Shanghai, China) from 2010 to 2014. The data details are shown in **Supplementary Table S1**  Click here for additional data file
Genes (7): PKM PFKM LDHA HK2 SLC2A1 PFKFB3 CSTF2
